Paper: PMC9307320 (part 25 of 25)
Source: Rummagene, which extracts columns of genes from supplementary tables. Genes are given as human symbols even where the study used another organism, and not in the table's order.

Column: si_table_5_ddac043.xlsx-vein-gene
Caption: AMD (n = 9) and control (n = 10) donors across each cell population (**Supplementary Material, Table S5**)  Click here for additional data file
Genes (1593): A2M, AAK1, ABCB1, ABHD5, ABL2, ABLIM1, ACAP2, ACKR1, ACKR3, ACTB, ACTG1, ACTN1, ACTN4, ACTR2, ACTR3, ACVRL1, ADAM10, ADAM15, ADAMTS1, ADAMTS9, ADAR, ADCY4, ADD1, ADGRF5, ADGRG1, ADGRG6, ADGRL2, ADGRL4, ADIPOR2, ADIRF, ADM, AFDN, AFF1, AFF4, AHI1, AHNAK, AKAP12, AKAP13, AKAP9, AKT3, ALCAM, ALPL, AMD1, ANAPC16, ANKRD11, ANKRD12, ANKRD17, ANKRD50, ANP32B, ANP32E, ANXA1, ANXA2, ANXA5, AP2B1, AP2M1, APLP2, APOLD1, APP, APPL1, ARF1, ARF4, ARF6, ARGLU1, ARHGAP26, ARHGAP29, ARHGDIA, ARHGDIB, ARHGEF12, ARID1B, ARID4A, ARID4B, ARID5A, ARID5B, ARIH1, ARL2, ARL4A, ARL5B, ARL6IP1, ARL6IP5, ARLN, ARPC1B, ARPC2, ARPC3, ARPC5, ARPP19, ARRDC3, ASAP1, ASH1L, ASXL1, ATF3, ATF4, ATF7IP, ATN1, ATP1A1, ATP1B3, ATP2A2, ATP2B4, ATP5F1A, ATP5F1B, ATP5F1D, ATP5F1E, ATP5IF1, ATP5MC2, ATP5ME, ATP5MG, ATP5MJ, ATP5MK, ATP5PD, ATP5PF, ATP6AP2, ATP6V0E1, ATP6V1G1, ATP8B1, ATRX, B2M, B4GALT1, B4GALT5, BACH1, BAG1, BAG3, BAZ1A, BAZ2A, BAZ2B, BBX, BCAM, BCAP29, BCAP31, BCL3, BCL6, BCLAF1, BDP1, BEX3, BHLHE40, BIRC3, BIRC6, BLTP1, BMP2, BMP4, BMPR2, BNIP2, BNIP3L, BOC, BOD1L1, BPTF, BRAF, BRD10, BRD2, BRD4, BRI3, BRK1, BRWD1, BSG, BST2, BTF3, BTG1, BTG2, BZW1, C11orf58, C11orf96, C12orf57, C19orf53, C2CD4B, C5orf24, C6orf62, C7, CA2, CA4, CALCOCO2, CALCRL, CALD1, CALM1, CALM2, CALR, CAMLG, CAMSAP2, CAMTA1, CANX, CAP1, CAPNS1, CAPZA2, CAPZB, CARD8, CARHSP1, CASP4, CAST, CAV1, CAV2, CAVIN1, CAVIN2, CBX3, CCAR1, CCDC186, CCDC47, CCDC50, CCDC68, CCDC71L, CCDC85B, CCDC88A, CCL14, CCL2, CCL23, CCN1, CCN2, CCNI, CCNL1, CCNY, CCT6A, CD14, CD151, CD2AP, CD46, CD55, CD59, CD63, CD74, CD81, CD9, CD93, CD99, CDC37, CDC42, CDC42BPA, CDC42BPB, CDC50A, CDH5, CDK13, CDK17, CDKN1A, CDKN1B, CDKN1C, CDV3, CEBPB, CEBPD, CEBPZ, CEMIP2, CENPC, CEP350, CERT1, CFAP97, CFDP1, CFH, CFL1, CFLAR, CGGBP1, CH25H, CHCHD2, CHD1, CHD2, CHD4, CHD9, CHMP2A, CHMP3, CHMP5, CHST12, CHSY1, CHURC1, CIRBP, CITED2, CLDN5, CLEC14A, CLEC2B, CLEC3B, CLIC1, CLIC2, CLIC4, CLIP1, CLK1, CLTA, CLTC, CLU, CMIP, CMPK1, CNBP, CNN3, CNOT2, CNOT6L, CNOT8, CNTNAP3B, COL18A1, COL4A1, COL8A1, COMMD6, COPS9, COX17, COX4I1, COX5B, COX6A1, COX6B1, COX6C, COX7A1, COX7A2, COX7B, COX7C, COX8A, COXFA4, CP, CPD, CPE, CPEB4, CPNE3, CREBRF, CRIM1, CRIP2, CRYBG3, CSDE1, CSNK1A1, CSRNP1, CSRP2, CST3, CSTB, CTNNA1, CTNNAL1, CTNNB1, CTNND1, CTSB, CTSC, CTSL, CTTNBP2NL, CUL3, CWF19L2, CX3CL1, CXCL1, CXCL12, CXCL2, CXCL3, CXCL8, CYB5A, CYB5R3, CYCS, CYLD, CYP1B1, CYTH1, CYYR1, DAB2, DAD1, DAZAP2, DDIT3, DDIT4, DDX17, DDX18, DDX21, DDX24, DDX3X, DDX46, DDX5, DDX6, DEK, DEPP1, DHRS7, DHX36, DICER1, DIPK2A, DIS3, DLC1, DLG1, DNAJA1, DNAJB1, DNAJB14, DNAJB4, DNAJB6, DNAJC1, DNAJC15, DNAJC3, DNAJC8, DNASE1L3, DOCK9, DPYSL2, DST, DSTN, DUSP1, DUSP23, DUSP5, DUSP6, DUT, DYNC1H1, DYNC1I2, DYNC1LI2, DYNLL1, DYNLRB1, ECE1, ECHDC2, ECSCR, EDF1, EDN1, EEA1, EEF1A1, EEF1B2, EEF1D, EEF2, EFCAB14, EFEMP1, EFNA1, EFNB1, EFNB2, EGFL7, EGR1, EHD4, EID1, EIF1, EIF1AX, EIF1B, EIF2AK2, EIF2S2, EIF3A, EIF3E, EIF3F, EIF3G, EIF3H, EIF3I, EIF3J, EIF3K, EIF3L, EIF4A2, EIF4A3, EIF4B, EIF4G1, EIF4G2, EIF4G3, EIF4H, EIF5, EIF5B, ELF1, ELF2, ELK3, ELK4, ELL2, ELOB, ELOC, EMCN, EMP1, EMP2, EMP3, ENDOD1, ENG, ENO1, ENSA, ENTPD1, ENY2, EPAS1, EPB41L2, EPB41L4A, EPC1, EPHB4, EPHX1, ERBIN, ERG, ERH, ESAM, ETS1, ETS2, ETV6, EWSR1, FAM133B, FAM241A, FAM3C, FAU, FAXDC2, FCGRT, FCHO2, FERMT2, FEZ2, FGFR1OP2, FILIP1L, FIS1, FKBP1A, FKBP2, FKBP5, FKBP9, FLI1, FLNA, FLNB, FLOT1, FLT1, FMO2, FN1, FNBP4, FNIP2, FOS, FOSB, FOSL2, FOXC1, FOXN3, FOXO1, FOXO3, FOXP1, FRYL, FTH1, FTL, FUS, FXR1, FXYD5, G3BP1, G3BP2, GABARAPL1, GABARAPL2, GADD45A, GADD45B, GALNT15, GAPDH, GARRE1, GAS6, GASK1B, GATAD1, GBP1, GBP2, GBP4, GCC2, GGNBP2, GIMAP1, GIMAP4, GIMAP7, GIMAP8, GINM1, GJA1, GLS, GLUL, GNAI2, GNAI3, GNAQ, GNAS, GNB1, GNB4, GNG11, GNG5, GNS, GOLGA4, GOLGB1, GOLIM4, GOLM1, GPATCH2L, GPBP1, GPX4, GRB10, GRN, GSN, GSTO1, GSTP1, GTF2B, GTF2I, GUK1, H1-10, H1-2, H2AX, H2AZ1, H2AZ2, H3-3A, H3-3B, H4C3, HADHA, HAPSTR1, HBB, HBEGF, HBP1, HDAC7, HDGFL3, HDLBP, HECTD1, HEG1, HERC2, HERPUD1, HES1, HEXIM1, HGF, HIF3A, HINT1, HIPK2, HIPK3, HLA-A, HLA-B, HLA-C, HLA-DMA, HLA-DPA1, HLA-DPB1, HLA-DQA1, HLA-DQB1, HLA-DRA, HLA-DRB1, HLA-DRB5, HLA-E, HLA-F, HMBOX1, HMGB1, HMGB2, HMGN1, HMGN2, HMGN3, HNRNPA0, HNRNPA1, HNRNPA2B1, HNRNPA3, HNRNPAB, HNRNPC, HNRNPD, HNRNPDL, HNRNPF, HNRNPH1, HNRNPH3, HNRNPK, HNRNPM, HNRNPR, HNRNPU, HOOK3, HP1BP3, HSBP1, HSD17B12, HSP90AA1, HSP90AB1, HSP90B1, HSPA1A, HSPA1B, HSPA5, HSPA8, HSPA9, HSPB1, HSPD1, HSPE1, HSPG2, HSPH1, HYAL2, ICAM1, ICAM4, ID1, ID2, ID3, IDI1, IER2, IER3, IER5, IER5L, IFI16, IFI27, IFI44L, IFI6, IFITM1, IFITM2, IFITM3, IFNGR1, IFRD1, IGFBP4, IGFBP5, IGFBP7, IK, IL13RA1, IL1R1, IL33, IL33R, IL4R, IL6ST, IL7R, ILF3, INSIG1, INTS6, IPO7, IQGAP1, IRAK3, IRF1, IRF2BP2, ISCU, ITGA1, ITGA5, ITGA6, ITGAV, ITGB1, ITGB4, ITM2A, ITM2B, ITPKC, ITPRID2, ITPRIP, JAK1, JAM2, JMJD1C, JUN, JUNB, JUND, KANSL1, KAT6A, KBTBD2, KCTD12, KDELR1, KDELR2, KDM5A, KDM6B, KDR, KDSR, KHDRBS1, KIDINS220, KIF5B, KLF10, KLF2, KLF4, KLF6, KLF7, KLF9, KLHL24, KMT2A, KMT2C, KMT2E, KPNA4, KPNB1, KRT10, KRTCAP2, KTN1, LAMB2, LAMP1, LAMP2, LAMTOR4, LAMTOR5, LAP3, LAPTM4A, LDB2, LDHA, LDHB, LDLR, LEPR, LEPROT, LGALS1, LGALS3, LHFPL6, LIFR, LIMA1, LIMCH1, LIMS1, LIMS2, LITAF, LMAN1, LMNA, LMO2, LMO4, LPAR6, LPP, LRG1, LRRC1, LRRC32, LRRFIP1, LTBP3, LUC7L3, LUZP1, LY6E, LYST, MACF1, MAFB, MAFF, MAN1A1, MAP1LC3B, MAP3K11, MAP3K3, MAP3K8, MAP4, MAP4K4, MARCHF6, MARCHF7, MARCKS, MARCKSL1, MAST4, MAT2A, MBD2, MBNL1, MBNL2, MCL1, MDM4, MED13, MED13L, MEF2A, MEF2C, MESD, METAP2, MGAT1, MGAT4A, MGP, MGST2, MGST3, MIDN, MIER1, MIF, MIS18BP1, MKLN1, MKNK2, MLLT6, MMRN1, MMRN2, MOB1A, MORF4L1, MORF4L2, MPHOSPH8, MPZL2, MRFAP1, MRPL33, MRTFB, MSN, MSRB3, MT-ATP6, MT-ATP8, MT-CO1, MT-CO2, MT-CO3, MT-CYB, MT-ND1, MT-ND2, MT-ND3, MT-ND4, MT-ND4L, MT-ND5, MT-ND6, MT1X, MT2A, MTCH1, MTDH, MTPN, MTUS1, MYCBP2, MYCT1, MYH9, MYL12A, MYL12B, MYL6, MYLIP, MYO10, MYO9A, MYRIP, MZT2B, N4BP2L2, NABP1, NACA, NAMPT, NAP1L1, NASP, NBDY, NCKAP1, NCOA1, NCOA3, NCOA7, NCOR1, NDFIP1, NDRG1, NDUFA1, NDUFA3, NDUFB1, NDUFB2, NDUFB4, NDUFC1, NDUFC2, NDUFS5, NECTIN2, NEDD4, NEDD8, NEDD9, NEMF, NFAT5, NFE2L1, NFE2L2, NFIA, NFIB, NFIC, NFKBIA, NFKBIZ, NHERF2, NIPBL, NKTR, NME3, NNMT, NOC3L, NOL7, NONO, NOP53, NOSTRIN, NOTCH1, NPC2, NPDC1, NPM1, NR1D1, NR2F2, NR4A1, NRIP1, NRP1, NRP2, NSA2, NSD3, NSRP1, NSUN6, NUAK1, NUCB1, NUCB2, NUCKS1, NUCLEOLIN, NUDT3, NUDT4, NUFIP2, NUPR1, OAZ1, OCIAD1, ODF2L, OGA, OS9, OSMR, OST4, P2RY1, P4HB, PA2G4, PABPC1, PAFAH1B1, PAIP2, PAK2, PALMD, PAM, PAPOLA, PARK7, PARP14, PBX1, PCBP1, PCBP2, PCDH17, PCF11, PCM1, PCMTD1, PCNP, PDCD4, PDCD6IP, PDE2A, PDE4B, PDIA3, PDIA6, PDK4, PDLIM1, PDLIM5, PDS5B, PEA15, PEBP1, PECAM1, PELI1, PER1, PERP, PFDN5, PFN1, PGK1, PGRMC1, PHACTR2, PHACTR4, PHF3, PHIP, PHKB, PIAS1, PICALM, PIK3C2A, PIK3R1, PIK3R3, PIM3, PITPNB, PJA2, PKHD1L1, PKM, PKN2, PKP4, PLAAT3, PLAT, PLCG2, PLCXD3, PLEKHA1, PLIN2, PLK2, PLK3, PLPP1, PLPP3, PLS3, PLSCR1, PLSCR4, PLVAP, PLXND1, PMAIP1, PMP22, PNISR, PNN, PNP, PNPLA2, PNRC1, PNRC2, PODXL, POGZ, POLE4, POLK, POLR2A, POLR2L, POMP, PON2, POSTN, PPA1, PPDPF, PPFIBP1, PPIA, PPIB, PPIG, PPP1CB, PPP1R10, PPP1R12A, PPP1R15A, PPP2CB, PPP2R2A, PPP3CA, PPP4R2, PRCP, PRDX1, PRDX2, PRDX6, PREX1, PREX2, PRKAR1A, PRKCH, PRKD3, PRKDC, PRMT1, PRMT2, PRNP, PROCR, PRP4K, PRPF38B, PRPF40A, PRRC2B, PRRC2C, PRSS23, PRXL2A, PSAP, PSIP1, PSMA7, PSMB1, PSMB3, PSMB8, PSMB9, PSME1, PSME2, PTBP1, PTBP3, PTGDS, PTGES3, PTGS2, PTMA, PTMS, PTP4A2, PTPN1, PTPN12, PTPRB, PTPRG, PTPRM, PTTG1IP, PUM1, PURA, PXN, QKI, RAB11A, RAB13, RAB14, RAB21, RAB27A, RAB2A, RAB5A, RAB5C, RAB7A, RABAC1, RAC1, RACK1, RAD21, RALBP1, RALGAPA2, RAMP2, RAMP3, RAN, RANBP2, RAP1A, RAP1B, RAPGEF5, RAPH1, RASAL2, RB1CC1, RBBP6, RBM17, RBM25, RBM26, RBM3, RBM39, RBM5, RBM8A, RBMS2, RBMS3, RBMX, RBPJ, RBX1, RDH10, RDX, REEP5, REL, RELL1, RERE, RESF1, REV3L, RFC1, RGCC, RGS5, RHEB, RHOA, RHOB, RHOC, RIF1, RIPOR1, RLIM, RNASE1, RND1, RND3, RNF144B, RNF145, RNF19A, RNF213, RO60, ROBO4, ROCK1, ROCK2, ROMO1, RPGR, RPL10, RPL10A, RPL11, RPL12, RPL13, RPL13A, RPL14, RPL15, RPL17, RPL18, RPL18A, RPL19, RPL21, RPL22, RPL22L1, RPL23, RPL23A, RPL24, RPL26, RPL27, RPL27A, RPL28, RPL29, RPL3, RPL30, RPL31, RPL32, RPL34, RPL35, RPL35A, RPL36, RPL36A, RPL36AL, RPL37, RPL37A, RPL38, RPL39, RPL4, RPL41, RPL5, RPL6, RPL7, RPL7A, RPL8, RPL9, RPLP0, RPLP1, RPLP2, RPN2, RPS10, RPS11, RPS12, RPS13, RPS14, RPS15, RPS15A, RPS16, RPS17, RPS18, RPS19, RPS2, RPS20, RPS21, RPS23, RPS24, RPS25, RPS26, RPS27, RPS27A, RPS27L, RPS28, RPS29, RPS3, RPS3A, RPS4X, RPS4Y1, RPS5, RPS6, RPS6KA2, RPS6KA3, RPS7, RPS8, RPS9, RPSA, RRBP1, RSF1, RSL24D1, RSPO3, RSRC2, RSRP1, RTF1, RTN4, RTRAF, RUNX1T1, RWDD1, RYBP, S100A10, S100A11, S100A13, S100A16, S100A6, S100A9, S1PR1, SAFB2, SAP18, SARAF, SASH1, SAT1, SAV1, SBDS, SCAF11, SCARB2, SCP2, SDCBP, SEC11A, SEC14L1, SEC31A, SEC61B, SEC61G, SEC62, SEC63, SECISBP2L, SELE, SELENOF, SELENOH, SELENOK, SELENOM, SELENOP, SELENOW, SELP, SEM1, SEMA3A, SEMA6A, SEMA6B, SENP6, SEPTIN7, SERBP1, SERF2, SERINC1, SERINC3, SERP1, SERPINB1, SERPINB6, SERPINH1, SERTAD1, SESN3, SESTD1, SET, SETD2, SETD5, SETX, SF1, SF3B1, SF3B6, SFPQ, SGK1, SH3BGRL, SH3BGRL2, SH3BGRL3, SH3BP5, SH3GLB1, SHANK3, SHC1, SHROOM1, SHROOM4, SINHCAF, SIVA1, SIX3, SKIL, SKP1, SLC12A2, SLC1A1, SLC20A1, SLC25A3, SLC25A37, SLC25A5, SLC25A6, SLC2A3, SLC38A2, SLC3A2, SLC44A1, SLC6A6, SLCO2A1, SLFN11, SLFN5, SLK, SLTM, SMAD2, SMAD5, SMAD6, SMAD7, SMAD9, SMARCA2, SMARCA5, SMCHD1, SMG1, SMURF2, SNCG, SNRNP70, SNRPB, SNRPD2, SNRPD3, SNRPF, SNRPG, SNTB2, SNU13, SNX3, SOCS2, SOCS3, SOD1, SOD2, SON, SORBS2, SOS1, SOX18, SOX4, SOX7, SP100, SPAG9, SPARC, SPARCL1, SPART, SPCS1, SPCS2, SPCS3, SPEN, SPNS2, SPTAN1, SPTBN1, SQSTM1, SREK1, SRGN, SRP14, SRP9, SRPX, SRRM1, SRRM2, SRSF10, SRSF11, SRSF2, SRSF3, SRSF4, SRSF5, SRSF7, SRSF9, SSB, SSR2, SSR3, SSR4, ST13, ST3GAL1, ST6GAL1, STAG2, STARD8, STAT3, STAU1, STC1, STOM, SUB1, SULF2, SUMO2, SUN1, SVIP, SWAP70, SYF2, SYNCRIP, SYNE1, SYNE2, SYNGR2, SYPL1, TACC1, TAF15, TAF1D, TAF7, TAGLN, TAGLN2, TAMALIN, TAOK1, TAPBP, TAX1BP1, TBC1D15, TBCA, TBL1XR1, TCEA1, TCEAL4, TCEAL9, TCF25, TCF4, TCIM, TCN2, TCP1, TEAD1, TEK, TERF2IP, TFPI, TGFBR2, TGFBR3, TGM2, TGOLN2, THBD, THBS1, THOC2, THRAP3, THSD7A, TIE1, TIMP1, TIMP2, TIMP3, TINAGL1, TIPARP, TJP1, TLE5, TLL1, TLN1, TLR4, TM4SF1, TM4SF18, TM9SF3, TMA7, TMBIM4, TMBIM6, TMCO1, TMED10, TMEM109, TMEM123, TMEM14C, TMEM165, TMEM219, TMEM258, TMEM50A, TMEM59, TMEM88, TMOD3, TMSB10, TMSB4X, TMT1A, TNFAIP2, TNFAIP3, TNFRSF10D, TNFRSF1A, TNFRSF1B, TNFSF10, TNPO1, TNRC6B, TNS2, TOB1, TOMM20, TOMM7, TOP1, TPI1, TPM1, TPM3, TPM4, TPR, TPST2, TPT1, TRA2A, TRA2B, TRAM1, TRIB1, TRIM44, TRIM56, TRIOBP, TRIP11, TRIP12, TRIR, TRMT112, TSC22D1, TSC22D2, TSC22D3, TSHZ2, TSPAN14, TSPAN18, TSPAN4, TSPO, TSPYL2, TTC19, TTC3, TUBA1A, TUBA1B, TUBA1C, TUBB, TUBB4B, TUT4, TXN, TXNIP, U2SURP, UACA, UBA52, UBB, UBC, UBE2B, UBE2D3, UBE2H, UBE2S, UBE3A, UBL5, UBR5, UBXN1, UBXN4, UFM1, UGCG, UGP2, UPF2, UPP1, UQCR11, UQCRB, UQCRH, UQCRQ, USP34, USP53, USP8, UTRN, VAMP2, VAMP5, VAPA, VCAM1, VCP, VGLL4, VIM, VMP1, VPS13A, VPS13C, VPS28, VWF, WAC, WARS1, WASF2, WDR83OS, WNK1, WSB1, WTAP, WWTR1, XAF1, XBP1, XIAP, XRCC5, XRCC6, XRN1, YBX1, YBX3, YES1, YME1L1, YPEL5, YTHDC1, YWHAB, YWHAE, YWHAG, YWHAQ, YWHAZ, YY1, ZBTB10, ZBTB16, ZBTB18, ZBTB20, ZBTB38, ZBTB7A, ZC3H13, ZC3H15, ZC3HAV1, ZEB1, ZFAND5, ZFHX3, ZFP36, ZFP36L1, ZFP36L2, ZKSCAN1, ZNF207, ZNF267, ZNF292, ZNF385D, ZNF503, ZNF638, ZNF644, ZNF706, ZNHIT1, ZRANB2

Column: si_table_5_ddac043.xlsx-vein-ensembl_id
Caption: AMD (n = 9) and control (n = 10) donors across each cell population (**Supplementary Material, Table S5**)  Click here for additional data file
Genes (1579): A2M, AAK1, ABCB1, ABHD5, ABL2, ABLIM1, ACAP2, ACKR1, ACKR3, ACTB, ACTG1, ACTN1, ACTN4, ACTR2, ACTR3, ACVRL1, ADAM10, ADAM15, ADAMTS1, ADAMTS9, ADAR, ADCY4, ADD1, ADGRF5, ADGRG1, ADGRG6, ADGRL2, ADGRL4, ADIPOR2, ADIRF, ADM, AFDN, AFF1, AFF4, AHI1, AHNAK, AKAP12, AKAP13, AKAP9, AKT3, ALCAM, ALPL, AMD1, ANAPC16, ANKRD11, ANKRD12, ANKRD17, ANKRD50, ANP32B, ANP32E, ANXA1, ANXA2, ANXA5, AP2B1, AP2M1, APLP2, APOLD1, APP, APPL1, ARF1, ARF4, ARF6, ARGLU1, ARHGAP26, ARHGAP29, ARHGDIA, ARHGDIB, ARHGEF12, ARID1B, ARID4A, ARID4B, ARID5A, ARID5B, ARIH1, ARL2, ARL4A, ARL5B, ARL6IP1, ARL6IP5, ARLN, ARPC1B, ARPC2, ARPC3, ARPC5, ARPP19, ARRDC3, ASAP1, ASH1L, ASXL1, ATF3, ATF4, ATF7IP, ATN1, ATP1A1, ATP1B3, ATP2A2, ATP2B4, ATP5F1A, ATP5F1B, ATP5F1D, ATP5F1E, ATP5IF1, ATP5MC2, ATP5ME, ATP5MG, ATP5MJ, ATP5MK, ATP5PD, ATP5PF, ATP6AP2, ATP6V0E1, ATP6V1G1, ATP8B1, ATRX, B2M, B4GALT1, B4GALT5, BACH1, BAG1, BAG3, BAZ1A, BAZ2A, BAZ2B, BBX, BCAM, BCAP29, BCAP31, BCL3, BCL6, BCLAF1, BDP1, BEX3, BHLHE40, BIRC3, BIRC6, BLTP1, BMP2, BMP4, BMPR2, BNIP2, BNIP3L, BOC, BOD1L1, BPTF, BRAF, BRD10, BRD2, BRD4, BRI3, BRK1, BRWD1, BSG, BST2, BTF3, BTG1, BTG2, BZW1, C11orf58, C11orf96, C12orf57, C19orf53, C2CD4B, C5orf24, C6orf62, C7, CA2, CA4, CALCOCO2, CALCRL, CALD1, CALM1, CALM2, CALR, CAMLG, CAMSAP2, CAMTA1, CANX, CAP1, CAPNS1, CAPZA2, CAPZB, CARD8, CARHSP1, CASP4, CAST, CAV1, CAV2, CAVIN1, CAVIN2, CBX3, CCAR1, CCDC186, CCDC47, CCDC50, CCDC68, CCDC71L, CCDC85B, CCDC88A, CCL14, CCL2, CCL23, CCN1, CCN2, CCNI, CCNL1, CCNY, CCT6A, CD14, CD151, CD2AP, CD46, CD55, CD59, CD63, CD74, CD81, CD9, CD93, CD99, CDC37, CDC42, CDC42BPA, CDC42BPB, CDC50A, CDH5, CDK13, CDK17, CDKN1A, CDKN1B, CDKN1C, CDV3, CEBPB, CEBPD, CEBPZ, CEMIP2, CENPC, CEP350, CERT1, CFAP97, CFDP1, CFH, CFL1, CFLAR, CGGBP1, CH25H, CHCHD2, CHD1, CHD2, CHD4, CHD9, CHMP2A, CHMP3, CHMP5, CHST12, CHSY1, CHURC1, CIRBP, CITED2, CLDN5, CLEC14A, CLEC2B, CLEC3B, CLIC1, CLIC2, CLIC4, CLIP1, CLK1, CLTA, CLTC, CLU, CMIP, CMPK1, CNBP, CNN3, CNOT2, CNOT6L, CNOT8, CNTNAP3B, COL18A1, COL4A1, COL8A1, COMMD6, COPS9, COX17, COX4I1, COX5B, COX6A1, COX6B1, COX6C, COX7A1, COX7A2, COX7B, COX7C, COX8A, COXFA4, CP, CPD, CPE, CPEB4, CPNE3, CREBRF, CRIM1, CRIP2, CRYBG3, CSDE1, CSNK1A1, CSRNP1, CSRP2, CST3, CSTB, CTNNA1, CTNNAL1, CTNNB1, CTNND1, CTSB, CTSC, CTSL, CTTNBP2NL, CUL3, CWF19L2, CX3CL1, CXCL1, CXCL12, CXCL2, CXCL3, CXCL8, CYB5A, CYB5R3, CYCS, CYLD, CYP1B1, CYTH1, CYYR1, DAB2, DAD1, DAZAP2, DDIT3, DDIT4, DDX17, DDX18, DDX21, DDX24, DDX3X, DDX46, DDX5, DDX6, DEK, DEPP1, DHRS7, DHX36, DICER1, DIPK2A, DIS3, DLC1, DLG1, DNAJA1, DNAJB1, DNAJB14, DNAJB4, DNAJB6, DNAJC1, DNAJC15, DNAJC3, DNAJC8, DNASE1L3, DOCK9, DPYSL2, DST, DSTN, DUSP1, DUSP23, DUSP5, DUSP6, DUT, DYNC1H1, DYNC1I2, DYNC1LI2, DYNLL1, DYNLRB1, ECE1, ECHDC2, ECSCR, EDF1, EDN1, EEA1, EEF1A1, EEF1B2, EEF1D, EEF2, EFCAB14, EFEMP1, EFNA1, EFNB1, EFNB2, EGFL7, EGR1, EHD4, EID1, EIF1, EIF1AX, EIF1B, EIF2AK2, EIF2S2, EIF3A, EIF3E, EIF3F, EIF3G, EIF3H, EIF3I, EIF3J, EIF3K, EIF3L, EIF4A2, EIF4A3, EIF4B, EIF4G1, EIF4G2, EIF4G3, EIF4H, EIF5, EIF5B, ELF1, ELF2, ELK3, ELK4, ELL2, ELOB, ELOC, EMCN, EMP1, EMP2, EMP3, ENDOD1, ENG, ENO1, ENSA, ENTPD1, ENY2, EPAS1, EPB41L2, EPB41L4A, EPC1, EPHB4, EPHX1, ERBIN, ERG, ERH, ESAM, ETS1, ETS2, ETV6, EWSR1, FAM133B, FAM241A, FAM3C, FAU, FAXDC2, FCGRT, FCHO2, FERMT2, FEZ2, FGFR1OP2, FILIP1L, FIS1, FKBP1A, FKBP2, FKBP5, FKBP9, FLI1, FLNA, FLNB, FLOT1, FLT1, FMO2, FN1, FNBP4, FNIP2, FOS, FOSB, FOSL2, FOXC1, FOXN3, FOXO1, FOXO3, FOXP1, FRYL, FTH1, FTL, FUS, FXR1, FXYD5, G3BP1, G3BP2, GABARAPL1, GABARAPL2, GADD45A, GADD45B, GALNT15, GAPDH, GARRE1, GAS6, GASK1B, GATAD1, GBP1, GBP2, GBP4, GCC2, GGNBP2, GIMAP1, GIMAP4, GIMAP7, GIMAP8, GINM1, GJA1, GLS, GLUL, GNAI2, GNAI3, GNAQ, GNAS, GNB1, GNB4, GNG11, GNG5, GNS, GOLGA4, GOLGB1, GOLIM4, GOLM1, GPATCH2L, GPBP1, GPX4, GRB10, GRN, GSN, GSTO1, GSTP1, GTF2B, GTF2I, GUK1, H1-10, H1-2, H2AX, H2AZ1, H2AZ2, H3-3A, H3-3B, H4C3, HADHA, HAPSTR1, HBB, HBEGF, HBP1, HDAC7, HDGFL3, HDLBP, HECTD1, HEG1, HERC2, HERPUD1, HES1, HEXIM1, HGF, HIF3A, HINT1, HIPK2, HIPK3, HLA-A, HLA-B, HLA-C, HLA-DMA, HLA-DPA1, HLA-DPB1, HLA-DQA1, HLA-DQB1, HLA-DRA, HLA-DRB1, HLA-DRB5, HLA-E, HLA-F, HMBOX1, HMGB1, HMGB2, HMGN1, HMGN2, HMGN3, HNRNPA0, HNRNPA1, HNRNPA2B1, HNRNPA3, HNRNPAB, HNRNPC, HNRNPD, HNRNPDL, HNRNPF, HNRNPH1, HNRNPH3, HNRNPK, HNRNPM, HNRNPR, HNRNPU, HOOK3, HP1BP3, HSBP1, HSD17B12, HSP90AA1, HSP90AB1, HSP90B1, HSPA1A, HSPA1B, HSPA5, HSPA8, HSPA9, HSPB1, HSPD1, HSPE1, HSPG2, HSPH1, HYAL2, ICAM1, ICAM4, ID1, ID2, ID3, IDI1, IER2, IER3, IER5, IER5L, IFI16, IFI27, IFI44L, IFI6, IFITM1, IFITM2, IFITM3, IFNGR1, IFRD1, IGFBP4, IGFBP5, IGFBP7, IK, IL13RA1, IL1R1, IL33, IL33R, IL4R, IL6ST, IL7R, ILF3, INSIG1, INTS6, IPO7, IQGAP1, IRAK3, IRF1, IRF2BP2, ISCU, ITGA1, ITGA5, ITGA6, ITGAV, ITGB1, ITGB4, ITM2A, ITM2B, ITPKC, ITPRID2, ITPRIP, JAK1, JAM2, JMJD1C, JUN, JUNB, JUND, KANSL1, KAT6A, KBTBD2, KCTD12, KDELR1, KDELR2, KDM5A, KDM6B, KDR, KDSR, KHDRBS1, KIDINS220, KIF5B, KLF10, KLF2, KLF4, KLF6, KLF7, KLF9, KLHL24, KMT2A, KMT2C, KMT2E, KPNA4, KPNB1, KRT10, KRTCAP2, KTN1, LAMB2, LAMP1, LAMP2, LAMTOR4, LAMTOR5, LAP3, LAPTM4A, LDB2, LDHA, LDHB, LDLR, LEPR, LEPROT, LGALS1, LGALS3, LHFPL6, LIFR, LIMA1, LIMCH1, LIMS1, LIMS2, LITAF, LMAN1, LMNA, LMO2, LMO4, LPAR6, LPP, LRG1, LRRC1, LRRC32, LRRFIP1, LTBP3, LUC7L3, LUZP1, LY6E, LYST, MACF1, MAFB, MAFF, MAN1A1, MAP1LC3B, MAP3K11, MAP3K3, MAP3K8, MAP4, MAP4K4, MARCHF6, MARCHF7, MARCKS, MARCKSL1, MAST4, MAT2A, MBD2, MBNL1, MBNL2, MCL1, MDM4, MED13, MED13L, MEF2A, MEF2C, MESD, METAP2, MGAT1, MGAT4A, MGP, MGST2, MGST3, MIDN, MIER1, MIF, MIS18BP1, MKLN1, MKNK2, MLLT6, MMRN1, MMRN2, MOB1A, MORF4L1, MORF4L2, MPHOSPH8, MPZL2, MRFAP1, MRPL33, MRTFB, MSN, MSRB3, MT1X, MT2A, MTCH1, MTDH, MTPN, MTUS1, MYCBP2, MYCT1, MYH9, MYL12A, MYL12B, MYL6, MYLIP, MYO10, MYO9A, MYRIP, MZT2B, N4BP2L2, NABP1, NACA, NAMPT, NAP1L1, NASP, NBDY, NCKAP1, NCOA1, NCOA3, NCOA7, NCOR1, NDFIP1, NDRG1, NDUFA1, NDUFA3, NDUFB1, NDUFB2, NDUFB4, NDUFC1, NDUFC2, NDUFS5, NECTIN2, NEDD4, NEDD8, NEDD9, NEMF, NFAT5, NFE2L1, NFE2L2, NFIA, NFIB, NFIC, NFKBIA, NFKBIZ, NHERF2, NIPBL, NKTR, NME3, NNMT, NOC3L, NOL7, NONO, NOP53, NOSTRIN, NOTCH1, NPC2, NPDC1, NPM1, NR1D1, NR2F2, NR4A1, NRIP1, NRP1, NRP2, NSA2, NSD3, NSRP1, NSUN6, NUAK1, NUCB1, NUCB2, NUCKS1, NUCLEOLIN, NUDT3, NUDT4, NUFIP2, NUPR1, OAZ1, OCIAD1, ODF2L, OGA, OS9, OSMR, OST4, P2RY1, P4HB, PA2G4, PABPC1, PAFAH1B1, PAIP2, PAK2, PALMD, PAM, PAPOLA, PARK7, PARP14, PBX1, PCBP1, PCBP2, PCDH17, PCF11, PCM1, PCMTD1, PCNP, PDCD4, PDCD6IP, PDE2A, PDE4B, PDIA3, PDIA6, PDK4, PDLIM1, PDLIM5, PDS5B, PEA15, PEBP1, PECAM1, PELI1, PER1, PERP, PFDN5, PFN1, PGK1, PGRMC1, PHACTR2, PHACTR4, PHF3, PHIP, PHKB, PIAS1, PICALM, PIK3C2A, PIK3R1, PIK3R3, PIM3, PITPNB, PJA2, PKHD1L1, PKM, PKN2, PKP4, PLAAT3, PLAT, PLCG2, PLCXD3, PLEKHA1, PLIN2, PLK2, PLK3, PLPP1, PLPP3, PLS3, PLSCR1, PLSCR4, PLVAP, PLXND1, PMAIP1, PMP22, PNISR, PNN, PNP, PNPLA2, PNRC1, PNRC2, PODXL, POGZ, POLE4, POLK, POLR2A, POLR2L, POMP, PON2, POSTN, PPA1, PPDPF, PPFIBP1, PPIA, PPIB, PPIG, PPP1CB, PPP1R10, PPP1R12A, PPP1R15A, PPP2CB, PPP2R2A, PPP3CA, PPP4R2, PRCP, PRDX1, PRDX2, PRDX6, PREX1, PREX2, PRKAR1A, PRKCH, PRKD3, PRKDC, PRMT1, PRMT2, PRNP, PROCR, PRP4K, PRPF38B, PRPF40A, PRRC2C, PRSS23, PRXL2A, PSAP, PSIP1, PSMA7, PSMB1, PSMB3, PSMB8, PSMB9, PSME1, PSME2, PTBP1, PTBP3, PTGDS, PTGES3, PTGS2, PTMA, PTMS, PTP4A2, PTPN1, PTPN12, PTPRB, PTPRG, PTPRM, PTTG1IP, PUM1, PURA, PXN, QKI, RAB11A, RAB13, RAB14, RAB21, RAB27A, RAB2A, RAB5A, RAB5C, RAB7A, RABAC1, RAC1, RACK1, RAD21, RALBP1, RALGAPA2, RAMP2, RAMP3, RAN, RANBP2, RAP1A, RAP1B, RAPGEF5, RAPH1, RASAL2, RB1CC1, RBBP6, RBM17, RBM25, RBM26, RBM3, RBM39, RBM5, RBM8A, RBMS2, RBMS3, RBMX, RBPJ, RBX1, RDH10, RDX, REEP5, REL, RELL1, RERE, RESF1, REV3L, RFC1, RGCC, RGS5, RHEB, RHOA, RHOB, RHOC, RIF1, RIPOR1, RLIM, RNASE1, RND1, RND3, RNF144B, RNF145, RNF19A, RNF213, RO60, ROBO4, ROCK1, ROCK2, ROMO1, RPGR, RPL10, RPL10A, RPL11, RPL12, RPL13, RPL13A, RPL14, RPL15, RPL17, RPL18, RPL18A, RPL19, RPL21, RPL22, RPL22L1, RPL23, RPL23A, RPL24, RPL26, RPL27, RPL27A, RPL28, RPL29, RPL3, RPL30, RPL31, RPL32, RPL34, RPL35, RPL35A, RPL36, RPL36A, RPL36AL, RPL37, RPL37A, RPL38, RPL39, RPL4, RPL41, RPL5, RPL6, RPL7, RPL7A, RPL8, RPL9, RPLP0, RPLP1, RPLP2, RPN2, RPS10, RPS11, RPS12, RPS13, RPS14, RPS15, RPS15A, RPS16, RPS17, RPS18, RPS19, RPS2, RPS20, RPS21, RPS23, RPS24, RPS25, RPS26, RPS27, RPS27A, RPS27L, RPS28, RPS29, RPS3, RPS3A, RPS4X, RPS4Y1, RPS5, RPS6, RPS6KA2, RPS6KA3, RPS7, RPS8, RPS9, RPSA, RRBP1, RSF1, RSL24D1, RSPO3, RSRC2, RSRP1, RTF1, RTN4, RTRAF, RUNX1T1, RWDD1, RYBP, S100A10, S100A11, S100A13, S100A16, S100A6, S100A9, S1PR1, SAFB2, SAP18, SARAF, SASH1, SAT1, SAV1, SBDS, SCAF11, SCARB2, SCP2, SDCBP, SEC11A, SEC14L1, SEC31A, SEC61B, SEC61G, SEC62, SEC63, SECISBP2L, SELE, SELENOF, SELENOH, SELENOK, SELENOM, SELENOP, SELENOW, SELP, SEM1, SEMA3A, SEMA6A, SEMA6B, SENP6, SEPTIN2, SEPTIN7, SERBP1, SERF2, SERINC1, SERINC3, SERP1, SERPINB1, SERPINB6, SERPINH1, SERTAD1, SESN3, SESTD1, SET, SETD2, SETD5, SETX, SF1, SF3B1, SF3B6, SFPQ, SGK1, SH3BGRL, SH3BGRL2, SH3BGRL3, SH3BP5, SH3GLB1, SHANK3, SHC1, SHROOM1, SHROOM4, SINHCAF, SIVA1, SIX3, SKIL, SKP1, SLC12A2, SLC1A1, SLC20A1, SLC25A3, SLC25A37, SLC25A5, SLC25A6, SLC2A3, SLC38A2, SLC3A2, SLC44A1, SLC6A6, SLCO2A1, SLFN11, SLFN5, SLK, SLTM, SMAD2, SMAD5, SMAD6, SMAD7, SMAD9, SMARCA2, SMARCA5, SMCHD1, SMG1, SMURF2, SNCG, SNRNP70, SNRPB, SNRPD2, SNRPD3, SNRPF, SNRPG, SNTB2, SNU13, SNX3, SOCS2, SOCS3, SOD1, SON, SORBS2, SOS1, SOX18, SOX4, SOX7, SP100, SPAG9, SPARC, SPARCL1, SPART, SPCS1, SPCS2, SPCS3, SPEN, SPNS2, SPTAN1, SPTBN1, SQSTM1, SREK1, SRGN, SRP14, SRP9, SRPX, SRRM1, SRRM2, SRSF10, SRSF11, SRSF2, SRSF3, SRSF4, SRSF5, SRSF7, SRSF9, SSB, SSR2, SSR3, SSR4, ST13, ST3GAL1, ST6GAL1, STAG2, STARD8, STAT3, STAU1, STC1, STOM, SUB1, SULF2, SUMO2, SUN1, SVIP, SWAP70, SYF2, SYNCRIP, SYNE1, SYNE2, SYNGR2, SYPL1, TACC1, TAF15, TAF1D, TAF7, TAGLN, TAGLN2, TAMALIN, TAOK1, TAPBP, TAX1BP1, TBC1D15, TBCA, TBL1XR1, TCEA1, TCEAL4, TCEAL9, TCF25, TCF4, TCIM, TCN2, TCP1, TEAD1, TEK, TERF2IP, TFPI, TGFBR2, TGFBR3, TGM2, TGOLN2, THBD, THBS1, THOC2, THRAP3, THSD7A, TIE1, TIMP1, TIMP2, TIMP3, TINAGL1, TIPARP, TJP1, TLE5, TLL1, TLN1, TLR4, TM4SF1, TM4SF18, TM9SF3, TMA7, TMBIM4, TMBIM6, TMCO1, TMED10, TMEM109, TMEM123, TMEM14C, TMEM165, TMEM219, TMEM258, TMEM50A, TMEM59, TMEM88, TMOD3, TMSB10, TMSB4X, TMT1A, TNFAIP2, TNFAIP3, TNFRSF10D, TNFRSF1A, TNFRSF1B, TNFSF10, TNPO1, TNRC6B, TNS2, TOB1, TOMM20, TOMM7, TOP1, TPI1, TPM1, TPM3, TPM4, TPR, TPST2, TPT1, TRA2A, TRA2B, TRAM1, TRIB1, TRIM44, TRIM56, TRIOBP, TRIP11, TRIP12, TRIR, TRMT112, TSC22D1, TSC22D2, TSC22D3, TSHZ2, TSPAN14, TSPAN18, TSPAN4, TSPO, TSPYL2, TTC19, TTC3, TUBA1A, TUBA1B, TUBA1C, TUBB, TUBB4B, TUT4, TXN, TXNIP, U2SURP, UACA, UBA52, UBB, UBC, UBE2B, UBE2D3, UBE2H, UBE2S, UBE3A, UBL5, UBR5, UBXN1, UBXN4, UFM1, UGCG, UGP2, UPF2, UPP1, UQCR11, UQCRB, UQCRH, UQCRQ, USP34, USP53, USP8, UTRN, VAMP2, VAMP5, VAPA, VCAM1, VCP, VGLL4, VIM, VMP1, VPS13A, VPS13C, VPS28, VWF, WAC, WARS1, WASF2, WDR83OS, WNK1, WSB1, WTAP, WWTR1, XAF1, XBP1, XIAP, XRCC5, XRCC6, XRN1, YBX1, YBX3, YES1, YME1L1, YPEL5, YTHDC1, YWHAB, YWHAE, YWHAG, YWHAQ, YWHAZ, YY1, ZBTB10, ZBTB16, ZBTB18, ZBTB20, ZBTB38, ZBTB7A, ZC3H13, ZC3H15, ZC3HAV1, ZEB1, ZFAND5, ZFHX3, ZFP36, ZFP36L1, ZFP36L2, ZKSCAN1, ZNF207, ZNF267, ZNF292, ZNF385D, ZNF503, ZNF638, ZNF644, ZNF706, ZNHIT1, ZRANB2
